Paper: PMC10025425 (part 2 of 5)
Source: Rummagene, which extracts columns of genes from supplementary tables. Genes are given as human symbols even where the study used another organism, and not in the table's order.

Column: mmc3.xlsx-SCN2A_Broad-gene
Caption: spectrometry (IP-MS) in iNs at week 4 of differentiation (Figures 2A, 2B, and S2; **Table S2**)  Table S2. IP-MS datasets analyzed in this study, related to Figure 2
Genes (853): UTP11, MAP2, EIF1AX, AKR1B1, CRIPT, SRCIN1, DDX23, NPM1, KIDINS220, EFTUD2, PKM, ATP5F1B, RBBP6, RPL37A, MBTPS1, FARSB, RP1, RPS26, HNRNPU, RAB26, DDX5, H2BC1, SPTBN1, RRP12, PDGFRA, ATP1A3, ERC1, SRP14, FXR2, HNRNPH3, HSD11B1L, INA, ARHGAP42, AP3S1, RPL3, NGFR, DNA2, RBMX2, KRT2, MAP3K1, ANGPT2, KDR, SLC4A1, CASS4, CAMSAP3, OXNAD1, IVNS1ABP, SREK1IP1, PPP1CA, ENAH, FAM161B, DDX56, SRP9, LRRC10B, NES, NARS2, TMC2, AIM2, RARA, MRPL55, SPTAN1, RPS14, TSLIG3A, PLCD3, XRCC6, SNRNP40, CLCF1, LRCH2, POU2F2, POLR2A, MARK1, ERH, PGK1, IARS1, NCOA7, LIPN, PLEKHM2, DPYSL5, RPL23A, ARMC3, M6PR, FGF13, THYN1, FTSJ3, EEF2, TUBB2B, RPL22, GPC2, LSM6, PIWIL3, DCD, MED12L, H3-3A, ATP5F1A, WBP11, ARHGEF11, RPS20, INCENP, ATP9B, ZZEF1, RPL9, MRPL33, RBIS, RPS27A, ZNF862, CORO2B, SRBD1, SRRM4, LRRC8A, PYGO1, DBN1, CEBPE, DNAH10, CHUK, C19orf53, PLEKHO1, NCAM1, ECPAS, RSPO2, PCDHA4, RPS24, VPS18, GNL3, RPS12, AP3M1, KLHDC10, EPB41L5, MROH7, LDHAL6B, CPA2, ZP3, NMT1, JPH1, MDH1B, PCDHGB4, PHF6, SLIT1, VCAN, WDR77, RAB19, ADAR, KRT5, CENPV, GRIPAP1, PARP1, ACTR2, IFRD1, H2AC7, SPATA31D3, KRT6C, UBE2QL1, HNRNPM, RPL10A, ANXA2, PLXNA4, CNTNAP1, VPS33B, OVCH1, KRT84, MACROH2A1, HNRNPL, HEG1, RTN2, TUBB3, ELOC, TRAPPC9, RPL29, FCHO2, PABPC4, CCDC126, IGF2BP2, PLEC, GBX2, RPL21, RYR2, NTRK2, SLC41A1, FAM167A, RPS18, MKRN1, NCKAP1, YWHAE, CCDC89, CC2D2B, RPL27A, RAP1GDS1, DSC2, HSP90AB1, FLG2, ATP13A3, FCGBP, RPS15A, CLCN4, ZNF415, MED1, SLC25A22, PRPF40A, SF3B3, PFN2, VPS50, ARL6IP4, DDX17, C1orf174, RPS8, TIPE1, CDC16, APEX2, MPG, RAB11FIP2, EPHA5, MAPT, TNRC6B, DDX3X, NEDD4L, ACP1, ASNSD1, SLX9, USP39, CACNB3, CFL1, CFAP57, GUCD1, TFEC, RPS3, DAAM1, DDX41, EPB41, DYNC1H1, ELOF1, RPL17, KRT15, SF3A1, TXN, RPS6, RPS29, UGT2A3, RHEBL1, NPC1L1, ADGRA3, CAMKV, RBFA, YWHAQ, SUCLG1, RPS4Y1, CLK1, DPYSL2, CRABP1, MSR1, H3C1, HSPA12A, TWNK, SMG8, PABPC1, NKAPD1, H2AX, PUF60, C11orf16, ATXN7, SPATA31D1, SYNM, ZNF451, MRPS12, ELAVL4, RNF225, THSD7A, MACROH2A2, FUS, ARHGEF3, PLEKHH2, ITM2C, YWHAG, PRPF38A, FBRSL1, RPL19, YWHAH, RPS7, TP53I3, AP3D1, KARS1, AHCY, CAPZB, EIF4A2, GET1, SLC6A9, TUBA1B, NEFH, H1-0, MYH15, GRIN1, CGN, PRPF4, FKBP10, TET2, TEX10, KRIT1, DNAH3, RPL8, HSPD1, RPS4X, CSNK1E, KRT32, NACA, MRPS11, AP2A1, CEP85L, DPY30, FHIP1B, TEF, KRT78, FNBP1L, CBX6, SNU13, SFSWAP, CMAS, SOS1, DHX35, RCN2, KPRP, INTS3, RERG, ATP2B1, CFAP46, ACTG1, FN3K, GPATCH1, NEFL, TAF2, HNRNPA3, HNRNPA2B1, KRT16, FAM171A2, MATR3, SLC25A4, MTCL1, SLC22A1, RPL35, PRDX1, BTBD16, FLG, SLC25A17, PTPN14, MRPL30, STRIP1, ANO2, ZNF516, RPL10, RAB32, NEFM, PCMT1, KRT222, H1-3, RGPD8, LSM3, SLC5A3, KANSL3, MRPL16, NRXN1, RPS2, SMG1, ILF3, ZNF268, FRMPD3, GNL2, SART1, SCN2A, ALPK3, EPRS1, RPS3A, SLC35A2, MRC1, ZNF593, MBP, MTMR12, TMA16, HP1BP3, DIP2A, MYH11, SHTN1, ASF1A, SYNE2, CORO7, TRIM3, DDB1, KRT9, MEIS2, SCN9A, ARVCF, RNF26, CRMP1, H3-7, IGFN1, ADAM8, MTDH, C5, AP2B1, RABL6, SYT4, BCL11A, RPS13, NAT10, ELAVL3, BASP1, VPS39, RPL13, GOLGB1, TUBA1A, PARK7, ACOT4, BCR, H2BC15, STOM, SYT7, RAB5C, ABCA2, DNAH11, EEIG2, NKRF, MTRF1, MRPL22, IGF2BP3, PPP2R2A, PNN, SLC25A5, ZFC3H1, NONO, ACTR3, NOP16, MACF1, EIF5A, EDIL3, CHD7, CD27, SRRM1, COQ8B, SPATS2, MRPL41, AHR, MMP15, EWSR1, CNTN5, H1-10, CIT, RPL36A, IDH3A, CALM2, RAET1L, CREBRF, PTN, FAM181A, FAM184B, LRRC59, HNRNPK, ARGLU1, CDC42BPA, TCTN1, PARPBP, B3GNT2, RPL11, DCP2, CCDC124, CLINT1, TUBB2A, NHSL2, TASOR, TET1, CDKN1B, EIF5B, CSRP2, RPS23, MAP1B, IGF2BP1, ELAVL2, PLCXD2, ANP32E, RPL31, DHX15, PRKAR2B, CDC25A, CCT3, DGKE, ISCU, FMNL2, GCC2, C1orf35, C11orf98, PRSS1, CLASP2, VPS37A, SLC9C1, AP1M1, GNG2, KRT4, KRT1, DYNC2I1, SMU1, MRPL32, DDX46, ACAT2, EQTN, SON, RPL30, CDSN, CNN3, MTCL2, IGLL5, SRRM2, IGFBP5, TPM2, TSR1, PSIP1, DNAH5, KRT14, PREX1, MAP1LC3B, CSNK2A2IP, SSRP1, CATSPERT, SLMAP, MICU1, ABCA13, TXNDC2, TVP23C, VDAC2, MRPL57, DYRK3, FARP1, SNRPD3, SFPQ, PPP1CC, FRMD7, RAB34, HSPA5, MTRFR, DYNC2LI1, RPS25, HNRNPF, NSUN4, MLLT6, JUP, DSC1, RP9, CHD9, IK, SNRPE, MKI67, RCBTB1, SF3B2, NKD2, ABCC8, PRPF31, RPS9, SUMO1, MAP1LC3A, ABHD4, GRN, GAP43, FAM50B, BICD2, TRPC5, SYNCRIP, HNRNPD, EML5, RARG, SCN3A, KIF2A, TGM7, TSPOAP1, DSG1, SPRR1B, PLD3, RPL28, ASTN2, PRPH, RPL23, LMOD2, PPP1R9B, RPS11, CKB, MAP7D1, NFRKB, SEC31B, PLEKHG2, HNRNPC, RPS15, C3, CCDC148, HMGN4, TRMT5, LCMT1, ERICH3, MRPS31, TP63, HSPA1A, LAMA5, EIF2S1, DCAF10, HSP90AA1, H1-5, UCHL1, RPS28, DSP, ERC2, AP2A2, ATP1B1, SENP1, ALYREF, MDK, SLC38A6, RBMX, GRB2, NKAP, GNA11, CAPZA1, TOPORS, MARK2, SNRNP200, ZCCHC17, GNAI1, RALA, RPL26, ATP5F1C, MICU3, TTN, SIGLEC9, PRKRA, SREK1, MAP7, ARL8B, RUNX3, SOAT2, ZFHX3, HSPA9, BPI, NEB, PRDX5, KRT73, RALY, ILF2, SBSN, DNAJC16, YBX1, MRPL46, ARPC3, CEP170, TAB1, YWHAZ, GAPDH, DPYSL3, RFX6, DNAJA1, PGAM5, RPL24, AP3B2, RBM17, MXRA5, MAP4K4, AP3B1, ZNF93, HERC4, VIM, CYP27A1, GNAO1, PDE6C, AGAP1, DCX, RAB3C, BTF3L4, LMNB1, POLDIP3, SLC38A4, PPIA, ABHD1, COL15A1, FAU, PCBP2, PRPF6, TOP1, FYCO1, PCDHGB6, ZNF385A, UBE4A, U2SURP, PRDM11, PIP4K2B, ATP7B, EHBP1, TFAM, KRT77, KCND3, RASGRF1, HSDL2, BCL2L2, BAALC, VAPA, LIFR, HSPA8, HNRNPA1, CHID1, KRT19, UVSSA, RPS17, PRPF19, ATP10A, RBM39, ZNF430, SF3B6, SECISBP2, CLTC, RBM22, NPC1, NOL12, GTF2B, H2AZ1, SFRP1, KRT17, LRP6, ATP6V1A, RPS10, MRPL14, EPB41L3, POGLUT1, MYO5A, CFP, RESP18, RPS5, FSCN1, ATP5PO, HNRNPH1, CSNK1G1, LMLN, STAT6, PCBP1, EMSY, ACTC1, KRT8, PPIG, RBM25, RPL38, FAM227A, YWHAB, RPS19, TUFM, CEP83, DCLK1, PRSS50, TRA2B, TBC1D10B, TUBB4A, SNRPA1, EIF2S3, NEK9, DHX9, SYT11, TCOF1, SEMG2, DYNC2H1, ATP9A, XPR1, TUBB, ZNF551, H4C1, GTPBP4, DSTN, TNC, ZNF641, PRPF8, CNTRL, SYT1, RPN1, SNRPD1, DYNLL1, ZC2HC1A, GLMP, NPNT, MAP4, SLC25A6, PRMT5, CCDC88C, CDK5RAP2, ACACA, RHOV, WDHD1, MAP6, SHANK2, FRG1, NCAN, SF3B1, ZNF706, MARCKS, PTPRS, RPS16, SYNE3, ADD1, AIP, LMNA, SLC25A3, RPL39, DDX60, GNB1, TMCC2, PTPN7, PES1, FRAS1, PF4V1, RPL32, SLC26A6, SVOP, DOCK11, MIA3, PAK5, DCTN1, ARFGEF1, SPON1, USP9Y, LSM7, IFT54, OAS2, LNPEP, ELOB, SLC22A11, HRNR, TRIM11, AFF2, DCP1B, GGT1, PGPEP1, ANK2, NID1, NRAS, P2RY12, MRPL15, KRT10, WDR83, FGFBP3, H2AC4, PRPF3, GRPEL1, TRIP12, PRP4K, CRIP2, CKAP4, GPRIN1, SEMA4D, IDH1, HEXB, AKAP4, CUX1, EIF4G3, AKAP1, KIAA1210, ZNF831, ANKFN1, HBE1

Column: mmc3.xlsx-SHANK3_Broad-gene
Caption: spectrometry (IP-MS) in iNs at week 4 of differentiation (Figures 2A, 2B, and S2; **Table S2**)  Table S2. IP-MS datasets analyzed in this study, related to Figure 2
Genes (978): YWHAG, SNX14, CIMIP2A, RPL7A, LRBA, CAPZB, IL31, EIF2B1, OR7G3, ODAD2, BORCS5, DAAM1, EIF4G1, EPB41L3, FRG1, XIRP1, EIF3F, HS3ST3A1, GRPEL1, IGF2BP1, RPL26, HMGA1, CHRM3, JUP, PHF6, CIMAP1D, OR4N5, TFAM, CERT1, TXNRD3, UNC45A, ILF2, LGALS3BP, VCAN, PRPF8, QTMAN, RTN2, AMER2, SLC26A11, SNCG, ELAVL2, FMNL2, NEDD4L, SCRN1, FXR2, TSR1, DDX41, GAP43, NEFM, SPTAN1, DYNC2I1, TOP1, HNRNPK, LAMB1, FCAMR, RAB19, NOP16, TERF2, CKAP4, PRMT5, VPS37A, RPL36A, PAX7, RALA, TMEM116, GNAQ, TERF2IP, RBM25, ADD1, SLC25A3, ISCU, ACP1, CSNK1G1, PCBP2, RPL18, RPL21, EFTUD2, FMR1, AMMECR1L, NARS2, NEK9, ARGLU1, RAD51B, TNC, CLASP2, HCN4, NKX2-5, TXN, MYH11, TNKS2, ZNF268, DSC2, STUB1, MPC1, DVL3, RPS8, TBC1D10B, SHTN1, AP4E1, AP3M1, CORO1C, MFAP1, FLG2, CNTNAP1, KRT4, DBN1, MRPL57, RPS4Y1, SPTBN1, SMG8, TULP4, WHAMM, KBTBD6, TET2, FAU, ARHGEF11, FRMPD3, CFAP54, BTF3L4, SPATA31D1, LHCGR, MAP1LC3B, TUBB4A, SRRM1, HSP90AB1, RABL6, SYDE2, TTN, DNAH8, MIB1, SYNCRIP, AHSG, ELOF1, SIGLEC7, RPL35, NACA, FRMD7, DBT, ZNFX1, MUC3B, CLTC, GAPDH, TMEFF1, CRNKL1, CMAS, LSM3, ADD2, FGFBP3, LSM4, TRPC5, RPLP0, PRP4K, PPIG, TAF8, MAP1LC3A, RPS16, PPFIA2, STMN2, SLC25A5, RRP12, SECISBP2, HNRNPA2B1, RBM17, CPSF1, ANP32E, ITGA1, PFN1, EDIL3, HSPD1, B3GNT8, DPYSL2, RPS28, SENP1, VCL, NAT10, IQSEC1, RPL39, COL15A1, DARS1, LIFR, RPS18, PGAM5, KANSL3, MTDH, SON, RPS27A, PPP1R3F, PGM3, TENM1, CSNK2A1, RELN, UBE2QL1, CASS4, DSG1, RNF225, RAB20, MAP1B, C1orf35, CTNND2, MPG, CORO2B, H1-3, MAP6, MYO5A, FASN, ANXA2, PRDX2, NEFH, MTMR12, CALM2, MRPL30, SRRM2, CDC16, HOMER2, STT3B, LRRC59, THADA, ERC2, CCDC124, HSD17B10, RGS10, RHOJ, RPL17, H3C1, SMARCA5, HNRNPA1, HRNR, RPS17, PPP1CC, H1-5, QDPR, GSTP1, SLC22A1, EIF3I, MBP, EIF3B, MRPL14, IDH1, LEFTY2, ZNF862, EIF3A, DDX39B, KRT8, RPS9, TUB, WDR18, PTN, RPL22, ATAD3A, RERG, IK, RPL7, ABCA1, NHP2, SEC13, SYNE2, HCRTR1, BCLAF1, MYH10, LIPN, VPS18, GLMP, PIWIL3, MARCKS, HNRNPM, RBMX, RPL29, WDR87, ALYREF, RPL9, KLHL20, MGAM2, CKB, KPNA5, SYNM, THSD7A, SLC12A8, ATP5F1C, RPL37A, CCDC144A, C11orf98, SMU1, RPL5, PNMA8C, YWHAQ, IFT38, SNW1, HSPB1, LCMT1, LY75, MXRA5, IGLL5, MACROH2A2, COX15, BICC1, ACTG1, LDHAL6B, SART3, SELENOH, ZNF730, POLDIP3, TRIM31, TCOF1, ROS1, DDX56, NABP2, LYZ, CLEC4C, DCP1B, VDAC2, PLEKHM2, ACAT2, RPS23, RNF26, MMP13, TRIM28, PLEKHH2, RPL3, LNPEP, PLCXD2, H1-10, GPATCH1, H2AC7, CNTLN, LRP6, HNRNPU, RMC1, HSPA1A, CRMP1, CAPZA1, GNL2, DDX5, MAP4, LMAN2, TUBB2B, TBCB, ZBTB10, ATP5F1A, RPL13, MACROH2A1, NHSL2, SETSIP, ENO2, TUBA1B, SRP9, PRPF40A, ZCCHC17, PLIN4, FCHSD2, ALDOA, RBBP6, ZNF706, TRA2B, MYL6, DNAH5, HNRNPH3, CILK1, SNRPD3, KRT17, RPS11, PKM, ARPC4, SFSWAP, BTBD17, LRRC41, PDP2, TKTL2, LMLN, ISY1, HEPHL1, THYN1, PUS10, ZGRF1, KRT5, FN3K, HSD11B1L, LRCH2, DYNC2LI1, NPLOC4, RPL31, ZP2, EEIG2, UBTD1, MRPL46, ATP5PO, ZZEF1, CHERP, FAM167A, RPS15A, ZFHX3, TAB1, RPL11, NES, SREK1, LSM10, VAPB, KIAA1210, DSP, MTCL2, FGF13, KRT6A, RBIS, AP2A1, PKP1, ZNF579, RP1, WDR83, FAT4, PPP1CA, TTC13, WBP11, RAB1A, EPB41, MICU1, KITLG, ATP6V1A, PARP1, TMEM35A, EFR3B, PPP2R2A, STRBP, DDX23, ZNF300, SIGLEC9, MED4, NOS2, SRCIN1, KRT10, MARCKSL1, SMG1, IGFBP5, EEF1G, SWT1, ANKRD2, DYNC1H1, GNB1, EPB41L5, MATR3, TP63, HIVEP2, AP3B2, IQCF5, YWHAB, RP9, DHX35, SUCLG1, LRRC47, SVOP, GDI1, RNF10, TET1, BSCL2, DHX15, GPRIN1, SSX2IP, FNBP1L, BLOC1S2, JPH1, ACTA1, POLQ, AQR, PPIA, DPYSL5, MDK, SLC22A8, TCP1, AHNAK, TPI1, DAO, EIF2S1, SPATA31D3, NUCLEOLIN, SNRPD1, SENP3, ZNF665, NSUN4, PES1, VIM, MAP3K5, FUS, FSCN1, G0S2, PSG6, TBXA2R, RBM22, CCT5, PLEKHA5, KRT16, MRPS18B, RPL8, AFDN, TNRC18, VGF, H1-0, SYT7, RPL24, TRMT5, INA, ACADSB, IGDCC4, HEXIM1, DHX29, NEK3, KDM2B, H2BC15, ZNF695, MRPS11, GGT1, HPD, DSTN, MGAT2, EIF3K, AP1M1, SHANK3, FYTTD1, EWSR1, FXR1, RPL12, EIF5A, DYNLT1, WDR33, CCDC69, CDK11B, NKAPD1, RPL10, SRP14, NPNT, HIBADH, METTL17, PRDX5, PGPEP1, GTPBP4, DDX3X, SART1, KHDRBS1, PHYKPL, STKLD1, COL19A1, TRAF3, RCBTB1, RPL23A, ELOB, PRPF19, LSM7, DCLK1, TMEFF2, RPS5, PRPH, ACTN1, CRABP1, RPS24, RPS12, MRPL33, CLXN, DHX9, USP53, RPS29, EIF3G, CPEB4, LAS1L, ANKLE2, DCD, KRT77, AP3S1, PRPF6, COBL, TOP2B, PDHB, PSIP1, ARL8B, PAK1IP1, SLC1A7, EIF3E, NRXN2, GRIPAP1, FHIP1B, PKHD1L1, MSR1, U2SURP, EIF3C, RPL19, UBE4A, TFEC, GRB2, PLEKHO2, SLC25A11, RPS14, INSRR, RPL14, RALGPS2, VWA3B, PPP1R9B, BBS7, IGF2BP3, GALNT15, FBXO41, IFT54, IDH3A, RPS10, KPRP, C1orf174, ZNF28, DCX, TRIP12, SOS1, RPS15, PABPC1, IMMT, CSNK1A1, BLOC1S1, NMT1, HSBP1, DRC2, TGFBI, LSM6, POU4F1, EQTN, CRBN, RUNDC3A, ZC2HC1A, EIF1AX, ZNF839, LRRC8D, SLMAP, RPS2, SPTBN5, RPS25, THSD1, NAV1, CPNE1, TMA16, NPC1, KLHDC10, CRIP2, TEX10, RPS13, ATP13A3, MTCL3, AP3D1, KRIT1, TUBB, MAP4K4, PDHA1, LRRC14, KXD1, RPS20, MRPL16, ZNF641, CSNK2B, AP2A2, LSM8, CLCF1, HSPA8, ZP3, ENO1, RPS3A, AP3B1, OR51A2, HNRNPC, RAP1GDS1, CCT7, SFPQ, HSD17B4, DDX17, PABPC4, NKAP, ATP5PD, WDR77, ARHGAP20, MLIP, KRT1, TXNDC2, RAB6A, YBX1, SLC25A6, CDADC1, CAMSAP3, RIBC2, DNAH11, RBFA, KRT14, ACOT7, OMA1, SYTL5, LRRC37B, PRDX1, YWHAZ, NOL9, ADCY4, RNASEH2C, PRPF31, ZBTB45, PHB2, CSDC2, KLHL2, SOAT2, ELAVL3, RPL30, SEC16A, MCTP2, FARP1, PUF60, CHD9, CAMK2G, PTS, H4C1, ZFR2, PYGO1, PCLO, STK10, FAM227A, ZMYND8, GLB1L3, AKR1B1, DLST, EIF5B, OXNAD1, PAFAH1B3, VSNL1, RPS7, PTPN7, UNK, AP2B1, ARL6IP4, FBRSL1, YWHAH, MRPL15, DZIP1, MXD3, LARGE1, UCHL1, PDZD11, LRRC8A, SLIT1, KIF2A, PCMT1, TTYH3, DGKE, CUL4B, YWHAE, ATP6V1C1, LARP1, IFT20, CLTA, ARPC3, SYT4, SLC35A2, ATP5F1B, ATP10A, H2AZ1, EEF2, MFAP4, TSLIG3A, HMGN4, ABCA7, TRPC4, CREBRF, MRPS15, SECISBP2L, TYSND1, AJAP1, RAD51AP2, KMT2A, H3-7, MRPS12, SEMG2, SAMD4A, PRPF3, PCBP1, DCP2, TUFM, HSPA12A, GNAI2, EIF3L, C16orf96, SNRPE, SCN3A, CATSPERT, DPYSL3, TOMM20, MAPRE1, RPL6, HNRNPD, MTOR, PELP1, RAB11FIP2, IGF2BP2, CAMKV, SLC25A22, HSPA5, ERH, CFAP57, RARA, SNU13, FAM133A, ALB, MEIOB, TUBB2A, SLX9, PRPF4, B3GNT2, RBM44, BORCS6, ATM, BORCS8, ELOC, SF3A3, SRBD1, RPL28, NPM1, KRT73, AGAP1, KRT19, LONP2, CBX6, RPL27, SF3B1, ZFY, SRRM4, PCDH12, MPP4, SNRNP40, GLRX, ALCAM, GET3, HNRNPH1, HSP90AA1, HNRNPF, NEFL, CNN3, RPL27A, RPL36, RPLP2, EIF4E, ZFP90, SF3A2, SLC24A3, GRN, SNAPIN, SF3B3, HOOK1, SYT1, MARK1, RSPO2, ZNF292, CENPV, CLIP4, EIF3H, NEB, HNRNPL, MAP1A, KRT78, CACNA1B, USP36, NSF, MRPL22, DDX46, INTS13, RIN2, CPA2, HSPA4L, ANK2, WDHD1, GNL3, DLGAP4, HOXD4, RHEBL1, DDX39A, RPL38, RPLP1, MAP7D1, C11orf16, COTL1, SAGE1, SIL1, HP1BP3, KRT2, MAP7, MAP2, ILF3, KRT13, CLTB, RPS26, RPS19, TUBA1A, PFN2, TRIM3, SARM1, SUGP1, ERC1, EIF2S3, PLD3, MYH13, CEP170, LARP6, INCENP, RPL32, RBMS1, RBM39, ASCL1, MAPRE2, CAMSAP1, DYNLL2, PHB1, PRSS1, RALY, CALML4, NOL12, RPL15, FAM50B, USP47, COL4A2, GSDMC, SFRP1, PPP1R2C, RPL10A, PLEC, ZNF593, NYNRIN, PLEKHO1, TPM2, DDB1, RPS3, TPCN1, TUBB3, RPL4, H3-3A, SPRR1B, RPS4X, PAK5, RPS27L, CDC42BPG, HRG, SLC25A4, PDHX, S100A9, SF3A1, COMT, EIF3D, NUDT6, HSPA9, SBSN, UBA1, ELAVL4, NCOA3, PRKAR2B, MIA3, CSNK1E, GRIA4, TUBB4B, RPS6, TAF2, KRT9, POMK, ERICH3, ZNF451, AKAP12, SNRNP200, PRKRA, ANKRD26, CFL1, BASP1, RAPGEF4, MEIS2, ANO2, TRIM21, AP2M1, RPN1, H2AC4, DLAT, DNAH10, ITK, FCGBP, ATP1A3, RGS16, EIF4A2, RPL23, FARSB

Column: mmc3.xlsx-ANK2_WH-gene
Caption: spectrometry (IP-MS) in iNs at week 4 of differentiation (Figures 2A, 2B, and S2; **Table S2**)  Table S2. IP-MS datasets analyzed in this study, related to Figure 2
Genes (356): RPL37A, PHF6, EFTUD2, FTSJ3, U2SURP, RPL37, TSR1, RPS8, RAC1, THSD7A, YWHAZ, HNRNPR, L1CAM, FRG1, USP39, SRRM2, HSP90AA1, EIF2S2, RTP1, CFAP20, FARSA, ARGLU1, GNAO1, SFRP1, RTN4RL2, RPL6, C3, RABL6, ZNF593, GNG2, YBX2, USP42, MYH10, DYNC1H1, NES, KRT1, RPA1, MRPL33, RPL17, DAPK1, HACD3, ANK2, KRT17, RPL10, RPS27A, RPL29, EIF1AX, RPL9, DDX5, RPS26, PCMT1, SLC25A6, MACROH2A1, MYH9, RPS19, PSD2, ZC2HC1A, PRPF4, NSUN5, MAP1A, MAP2, H2AJ, SPTBN2, ISCU, RAB11FIP2, GRB2, RBM15, DIP2B, AGAP1, RPL36A, TOP1, SFSWAP, ATP5F1B, MARK2, H1-4, RPL27, RPL21, DDX23, RANBP1, JUP, RPS3, TUBB2A, VIM, FARP1, BASP1, EWSR1, RPL32, NEFL, ENO1, RPS7, GNL2, KRT10, DCLK1, CARS1, RPL28, PTN, MAP6, RPL19, AZGP1, CASP14, LRRC59, RP9, GTPBP4, NTM, YWHAQ, RPS9, PPIA, FSCN1, INA, DCX, RPL30, SRRM1, KRT16, CAPZA1, HSPA9, RPL22, LTBP1, IGFBP5, MPG, PABPC3, NCAN, CKAP4, RPL34, HSPA8, RBM25, ADD1, RPS25, SON, PLEKHA5, SYT1, KRT8, TONSL, N4BP2, MRPL22, EPB41L1, MYL12A, GNB1, PPP1CC, PLEKHA6, PLEC, RPL13, MYO5A, H4C1, AP3D1, PRP4K, PSD, MAP1B, PLXDC2, SNRNP200, UQCRH, C19orf53, CAT, DHX57, ECPAS, TUBB, CALM2, RPL35, HRAS, RPL39, H1-10, KRT77, SRRT, DIMT1, C11orf98, PPIB, TOP2B, DDX3X, MATR3, PEG10, HSP90AB1, SLC25A3, PALM, RPS4X, ST14, NEFM, MRPL15, RPS11, MRPL16, RPL18, RPL18A, GPATCH1, PGAM5, KRT5, IGF2BP1, MRPL14, HNRNPH1, PLCD3, CAMSAP3, RPS29, KRT6A, RPL23, SYNM, FAU, PTMS, PLEKHO1, MTDH, HMGN4, SRCIN1, SV2A, RPL38, ZCCHC17, PRPF8, TFAM, ARL6IP4, H1-0, PRSS1, MACF1, CTNNA2, CLASP2, NUCLEOLIN, GABARAPL2, FYN, RPL7, TUBB2B, SYNCRIP, DDX41, EPB41L3, EPB41L5, NOP16, PPP1CA, TCOF1, TXN, RPS16, HBA2, WDR83, EPB41, RPS23, LAMA2, HNRNPU, GAP43, MARCKS, CRABP1, TUBA1A, CHTOP, RPS10, LSAMP, ACTB, PRPF40A, PRPH, RPS13, SART1, MPRIP, DSP, H2BC12, CACNA2D1, FAM133B, PFN2, CAPZB, RBBP6, NONO, RPL31, CCDC124, SRP9, PPL, RPS5, COL1A1, RPS24, RPS14, TMA16, GPRIN1, PRPF38A, H1-3, RPL8, USP19, RPL27A, RPL14, HNRNPC, PNMA8C, EDIL3, EEF1A1, KRT9, ACTBL2, SRP14, RPS2, SLX9, HNRNPK, KRT2, ACTG2, SF3B2, ELAVL2, IGLL5, RPS3A, VDAC2, MYO1B, CORO2B, RPL36AL, SF3B1, TBC1D10B, SPTBN1, NPM1, KIAA0586, SRSF3, RPS28, RRP12, RPS20, PPP1R18, MAP4, RPL24, MRPS12, FMNL2, SPTAN1, GNL3, CYTH3, CEP170, GNAQ, RPL11, FBXL3, SLIT2, CAMKV, RBM39, KRT78, RPL10A, GRN, RPL23A, DES, RPS6, RAI14, SUB1, PRDX1, GNAS, VIRMA, DBN1, TSR3, ATP5PO, RPUSD3, KRT71, GAPDH, ATP5F1C, SNX9, PRPF19, RPL26, UTP11, RPS15, KRT14, MAP7, H1-5, CDC5L, YWHAE, NACA, MARK1, HNRNPA1, H2AZ1, HSPA1A, HNRNPM, CNTN1, HSPA5, RPS18, C1orf35, SERBP1, PRSS3, RPS4Y1, DHX35, RPS15A, MAPK9, MRPL41, PRPF6

Column: mmc3.xlsx-PTEN_WH1-gene
Caption: spectrometry (IP-MS) in iNs at week 4 of differentiation (Figures 2A, 2B, and S2; **Table S2**)  Table S2. IP-MS datasets analyzed in this study, related to Figure 2
Genes (196): RPS20, ARG1, TXN, NEFL, AKAP8L, LGALS3BP, KRT18, RPL31, S100A9, KRT9, RPL17, RPL36A, MARCKS, HSPA5, PDZD7, TOP1, RPS24, CDSN, H2AJ, NACA, UBA52, KRT13, KRT17, ACTG2, H2BC12, SLX9, HNRNPH1, HSPA9, SFRP1, PRSS1, LACRT, RRP12, RPS7, SSBP1, HSP90AB1, DSP, RPL11, ISCU, VIM, RPS18, ARF3, SYT1, MAP4, FARP1, NES, AP3B2, ZCCHC17, MAP7, HMGN4, MRPS12, BDNF, KRT6C, KRT71, RPS29, RPL23A, RPL39, RPS11, ZNF593, RPS5, RPL35, NOP16, KRT16, H1-2, IGLL5, RABL6, SRRM2, TMA16, CASP14, H1-4, H1-10, AGAP2, RPL37A, C19orf53, RPL37, NUTM2F, CHERP, MRPL34, RPL10, KRT14, H1-5, LCN1, PRSS3, RPS28, RPS2, SELENOH, SNRNP200, RPL29, PRDX1, ATP5F1C, RPL13, RPS25, RPL22, RPS13, ACTB, RPS6, PTEN, TSR1, EEF1A1, RPS19, RPL10A, RPL36AL, H1-0, ECPAS, MAP1B, INA, DCD, FRG1, KRT10, RPS8, MRPL15, SRP9, RPS26, PRPH, RPL27A, MRPL22, SON, HMGA1, RPS10, SUCLG1, RPL26, RPL8, RBBP6, TFAM, ANXA2, DDX41, H2AZ1, SYNM, LAMA2, LUC7L2, PLEC, RPS23, CAMKV, RPS14, CAPZB, KRT1, RPL38, NEFM, C11orf98, EPB41, TMPRSS4, AP1M2, LLPH, SREK1IP1, C1orf35, KRT2, RPS4X, SLC25A6, RPS15A, RPL9, FTSJ3, PRP4K, DCX, FCF1, ZC2HC1A, RPS3, RPL21, PFN2, RPS4Y1, RPS16, TUBA1A, H4C1, RPS15, SRP14, SRRM1, RBM39, HSPA8, BTF3, RPS9, TCOF1, AZGP1, PKM, RBIS, PTN, FAU, HSPA1A, EDIL3, CFAP20, RPL30, MAP2, FAM133B, EPB41L3, PRR4, RPL27, IGFBP5, RPS3A, KIAA0586, GAPDH, RPS27, TUBB, SART1, RPL32, H3-3B, KRT5, RPL23, ARGLU1, GNL3

Column: mmc3.xlsx-PTEN_WH2-gene
Caption: spectrometry (IP-MS) in iNs at week 4 of differentiation (Figures 2A, 2B, and S2; **Table S2**)  Table S2. IP-MS datasets analyzed in this study, related to Figure 2
Genes (145): DNMBP, RPS29, RPL13, RPL23A, EFTUD2, RPS9, KRT10, ACTG2, RCN2, WDR83, RPS16, ISCU, RPL10, YWHAG, H1-3, GPATCH1, ARL6IP4, KRT1, THADA, RPS25, HNRNPH1, SLIT2, RPL24, RPL11, SFRP1, RPS3A, SELENOH, SRRM2, RPS5, H1-0, H1-10, INA, MAP2, H1-5, KIAA0586, TSR1, PRPF6, ATP5PO, KRT2, SRRM1, SNRPD2, LRRC59, RPL38, PTEN, PASK, TMA16, RPS19, RBBP6, AKAP8L, PRDX4, RPS28, RPS10, CAMKV, RRP12, FRG1, SUCLG1, TUBA1C, C11orf98, SRP9, KLF12, H4C1, SRP14, RPS26, RPS18, MAP1B, ACTG1, H2BC14, PRPF40A, IGFBP5, SNRNP200, FAU, RPS8, PRPF31, SART1, KRT9, RPS7, GNL3, RPS15, MRPL14, EEF1A1, ADAM22, RPL31, SYT4, MAP7, NES, PRPH, KRT6B, RPS15A, HSPA9, FARP1, RPS2, PUF60, HSPA5, RPL37A, RABL6, RPS24, RPL35, SLIT1, RPL17, TOP1, RBM39, EPB41L5, POLDIP3, RPS11, H3-4, RPL9, NOP16, NEFL, PRSS1, ARGLU1, PRPF8, ZCCHC17, RPS13, RPL32, RPL27A, PPIB, RPL22, DDX3X, EPB41, VIM, RPS14, ACTBL2, TUBB, H2AZ1, SYT1, HSPA8, RPA1, TUBB2A, IGLL5, RPS6, NACA, RPL23, RPS20, NEFM, MPG, C1orf35, PRSS3, SON, RPS3, RPS4X, DCX, RPS23, PRP4K, EPB41L3, PCMT1

Column: mmc3.xlsx-SCN2A_WH-gene
Caption: spectrometry (IP-MS) in iNs at week 4 of differentiation (Figures 2A, 2B, and S2; **Table S2**)  Table S2. IP-MS datasets analyzed in this study, related to Figure 2
Genes (267): KRT16, GAPDH, KRT4, TMA16, RPL27A, RAB11FIP2, LACRT, IGFBP5, GNL2, FGF13, PES1, PCMT1, AZGP1, RPS10, HSPA1A, RPS7, KRT5, H1-5, VIM, TMPRSS11E, RPL23A, DDX23, RPS23, ZC2HC1A, MPG, RPL28, TUBB3, EWSR1, FAU, PABPC4, MAP4, CFAP20, DLAT, SRSF4, RBBP6, LRRC59, KLHDC10, AGAP1, SUB1, PRP4K, RPS26, EPB41L3, RPS19, FLG, ACTB, MAP7D1, RPL17, HSPA8, EPB41L5, C19orf53, ALB, H2AZ1, RPL13, TOP1, SYT1, CIRSR, CALM2, HNRNPH1, KRT6B, GNL3, DCX, RPL23, SUCLG1, SF3B2, METTL17, IGLL5, FAM133B, PRPF8, S100A9, IGF2BP3, KRT1, MAP2, TUBB, FTSJ3, H4C1, RPS6, RPL11, ZCCHC17, RPS11, TUBB2B, DCD, RPS8, SCN2A, RPS15A, SON, ARGLU1, SRP14, BCL2L2, GAP43, ZC3H13, PRSS1, RPS3A, SNRNP200, MAP1B, HMGA1, DNAJC9, GTPBP4, INA, CDC5L, FRG1, DSG1, RPS5, LYZ, EDIL3, PABPC3, SYT7, RPS9, EEF1A1, TSR1, PRPF3, DDX56, C1orf35, LCN1, RP9, NKAPD1, RBM25, BCAR1, HNRNPA1, WDR11, H1-4, EIF1AY, TBC1D10B, RPS4X, CDSN, H1-0, MTRFR, KLF12, KIAA0586, ATP5F1C, BTF3, DCLK1, PRR4, MAP6, SEMA6C, TXN, RPL36A, RPS24, NEFM, LLPH, CCDC124, TGM3, RPL26, RPS16, ISCU, RPL8, KRT6C, HSPA9, RPL24, ELAVL3, MRPS12, SLIT1, SYNM, EPB41, AP3S1, RPL37A, RBM39, ARG1, RPL22, MARCKS, HSPA12A, AGTPBP1, RPS29, MRPL16, PFN2, SLC25A5, PTN, SYT10, GPATCH1, CAMKV, CEP170, RPL37, RPL31, SREK1, RPS4Y1, PHF20L1, ABCF1, RPL30, RPL36AL, RPS25, NACA, SFRP1, HELZ2, KRT14, PSIP1, DDX41, RPS14, FARP1, RPL39, RRP12, MTDH, MEGF9, SELENOH, DSC1, KRT13, PHF6, SERPINE2, KRT10, PLEC, DHX15, SLX9, HNRNPC, PRPH, KRT77, FCF1, RPL35, KRT2, ARL6IP4, ACTG2, TUBA1C, ZNF706, SRP9, UBA52, PRPF40A, TFAM, RPS2, RPL10, H1-10, KRT17, PRDX1, POLDIP3, NUCKS1, NES, CDK11A, RPL21, YBX1, RPS18, ZNF593, CSNK1E, KRT9, STOM, SMOC2, RPL38, TCOF1, RPL9, RPS20, MACROH2A2, NEFL, AP3D1, WDR83, HMGN4, RSBN1, RABL6, NOP16, SFSWAP, PRPF19, MAP7, RPS15, RPS13, PRPF6, RPS28, SRRM4, DSP, ATP5PO, ANXA2, LDHA, RPS3, H2BC12, RBMX2, MATR3, DHX35, C11orf98, SRRM1, RPL29, DDX3X, SRRM2, HSPA5, DDX5

Column: mmc3.xlsx-SHANK3_WH-gene
Caption: spectrometry (IP-MS) in iNs at week 4 of differentiation (Figures 2A, 2B, and S2; **Table S2**)  Table S2. IP-MS datasets analyzed in this study, related to Figure 2
Genes (224): RPS3A, FARP1, RPL17, EIF4G1, PRPH, DCX, FXR2, GPATCH1, SON, RPS24, DDX41, RPL10A, BORCS7, TMPRSS4, NAV1, GAPDH, S100A8, MAP1B, TUBB2B, CFAP20, C4B, TCOF1, MIA3, H2BC12, TGM3, RPL38, TMA16, RCN2, RPS9, RP9, RPS25, RPS11, RPS3, TFAM, SHANK3, SRRM1, RPL10, DSP, ZC2HC1A, RPS13, EPB41, H4C1, KRT17, RPL37A, RPL30, ZCCHC17, S100A9, HNRNPR, CSTA, MARCKS, BORCS5, FMC1, H1-10, RPS5, HRNR, EDIL3, TSR1, RPS14, SNAPIN, PRP4K, LCN1, RPS8, MYH9, KRT1, NACA, RPL24, KRT9, C1orf35, ANXA2, TEX10, KRT14, PRPF8, RPL22, GRN, C19orf53, RPL8, RPL37, NES, MRPL15, ZNF593, EPB41L3, TOP1, IGLL5, ARG1, RPS29, KRT6A, KRT2, FLG2, HSPA8, WDR83, RPS7, RBIS, HSPA9, COL9A2, HMGN4, PRSS1, KRT78, SLC25A5, RPS20, TUBB, ISCU, MTDH, RBM39, SNRNP200, H1-0, SYT1, RPL23A, DDX17, RPL26, HEXIM1, PRSS3, PFN2, RPS6, CRMP1, RPL11, DHX9, GNL3, RPL9, RPS23, H1-5, YWHAE, AZGP1, NEFL, ARL6IP4, RPL18, ACTG2, MACROH2A1, TCEA1, H1-2, DSG1, CEP170, EIF1AY, NEFM, IGF2BP3, TERF2, RABL6, GGCT, DCD, KPLCE, RPS16, CAT, HELZ2, RPL13, SRP9, YBX1, CHCHD3, KRT72, RPS2, ELAVL4, RPS10, KRT10, AGAP1, RPL23, RPS27A, HSPA5, DES, RPL31, JUP, NPM1, CAMKV, KRT16, RPL35, RPS26, NOP16, PTN, SLIT1, IGFBP5, RPS28, RPL32, IMMT, H2AZ1, ERC1, SSBP1, UPF3B, KRT77, RPL28, SFRP1, INA, SRP14, ALB, PRDX1, BDNF, ATP5F1C, RBBP6, CASP14, DPYSL2, HSPA1A, MAP2, RPS19, TUBA1B, RPL14, MRPL14, RPS15, FRG1, BORCS6, RPS18, ARGLU1, DPYSL4, H2AJ, IQSEC1, EEF1A2, BLOC1S1, FAU, MAP7, RPS15A, IGF2BP2, RPL36A, RPL27A, MRPS12, RPL29, KRT5, ACTB, C11orf98, LAS1L, SRRM2, RPL21, TMPRSS11E, ZBTB10, RPL39, RPS4X, LRRC59, PCMT1, H1-4, VIM

Column: mmc3.xlsx-SYNGAP1_WH1-gene
Caption: spectrometry (IP-MS) in iNs at week 4 of differentiation (Figures 2A, 2B, and S2; **Table S2**)  Table S2. IP-MS datasets analyzed in this study, related to Figure 2
Genes (361): NAT10, RPL34, ARF3, RPS25, MRPS11, HSP90AB1, SNRPD2, HNRNPU, DCX, CRABP1, RRP12, RPS3A, RPL12, H3-3B, NUCKS1, H1-2, RPL35A, LCN1, MTCL3, HMGA1, RP9, SSBP4, EDIL3, PHF6, SNRNP200, RPL29, RPL17, NUCLEOLIN, RPS20, CASP14, RPS6, KPLCE, C11orf98, CSNK1E, CHMP4B, RPS11, S100A9, RPS8, PRPF40A, RFTN1, RIMS4, CCDC124, NPM1, UBA52, ZCCHC17, RGS8, EIF2S1, KRT2, LIG3, NACA, XRCC1, H1-5, C19orf53, DES, ARGLU1, RPL23A, RPL21, MECP2, HSPA8, EFTUD2, SON, ZFHX3, ACTG2, CHMP2B, PAFAH1B1, FMNL2, TCOF1, ECPAS, EPB41L4B, RPL9, PLEC, SCGB2A1, FLOT2, SMARCA5, KLF12, PRP4K, RPS19, RPL37, MRPL22, RABL6, EEF1A1, EPB41, FABP5, RPL8, IGSF10, RPL22, AZGP1, MAP4, RPA1, NOP16, YWHAG, EPB41L5, FRG1, MRPL15, CNTNAP1, IKZF2, H1-0, DCD, RPL6, CFL1, CEP170, MARCKS, SLC25A4, LAMA2, RPS16, HMGN4, CDC5L, U2SURP, S100A8, RPL36A, TMPRSS4, ZC3H13, H1-4, RAB11FIP2, ISCU, RPL27A, LYAR, MAP1B, ATP5F1C, PRR4, ILF3, SRSF11, RPS5, ATP6V0A1, RPLP0, GAPDH, HSPA9, SART1, TBPL2, RPL39, TGM3, ATP5F1A, RPL13, ZNF593, MARK2, SPATA2, ISL1, PRSS37, FLOT1, EPB41L3, MAPRE2, PIGR, IGFBP5, RPL35, ATP5F1B, AP2A2, PPIB, COL7A1, KRT14, SSBP2, HNRNPA3, KIAA0586, RBIS, PFN2, CFAP20, RPL38, RPS15A, CHMP1A, RPS23, YWHAQ, RPL28, GPATCH1, TUBA1A, HNRNPA2B1, BTF3, RPL30, RPS27, MAP7D1, PLEKHA5, MGST3, SSBP3, KRT1, CNTN1, C1orf35, RPS13, EMD, TMEM35A, RBBP6, ATAD5, RPS26, SSBP1, MRPS12, GNL2, RPS9, TUBB, ALDH1A2, SUB1, SMOC2, MORF4L2, RPS28, HNRNPH1, TBC1D10B, KRT17, DDX5, DSP, MARK1, BAIAP2, TUBB2A, GAP43, HSPA1A, NCAN, SF3B1, HNRNPD, FARP1, GTPBP4, SYT4, SPTAN1, RBM39, DHX9, RPL24, RPL10A, FAM133B, LDB1, KRT16, AURKAIP1, KRT77, ACTB, RAB11A, C6orf136, SYT7, CAMKV, RPS2, ALB, SRRM2, PRDX1, RPS14, ELAVL3, DCLK1, NACA2, DDX23, RPS24, KRT10, POU4F2, CYLD, BCL2L2, PRPH, HNRNPM, RPS3, THSD7A, GRB2, ANXA2, RPL10, BANF1, SUCLG1, IKZF5, NOLC1, KRT9, GNAS, DHX35, RPL26L1, PRPF6, NEFL, SYNGAP1, DDX41, SLIT1, FAM32A, LACRT, ENAH, RPL18A, ZC2HC1A, RPL11, DSG1, HSPA5, INA, H2AJ, DDX3X, TOP2B, NKAPD1, NEFM, MPG, IGLL5, FAU, ONECUT3, PPIG, RPS4Y1, RPL7, NES, RPL23, SFRP1, HNRNPA0, KRT5, PCNX2, LRRC59, GRN, H2BC12, RPL27, MACF1, SRP9, MATR3, IGF2BP1, ZSCAN21, PRPF8, H2AZ1, PARP1, MTDH, ATP5PO, SAFB2, CHD4, TMA16, SF3B2, ANK2, IGF2BP2, TSR1, FCF1, PDZD7, RPS15, ISL2, SFPQ, ATP5ME, RPS10, ATN1, RPL31, SRP14, RPL32, AP2M1, DYNC1H1, ALYREF, SYT1, HNRNPK, NEFH, PTN, SAFB, MAP7, BASP1, RPS7, TFAM, RPL37A, TRA2B, TOP1, RPS18, H4C1, RPL4, WDR83, TACC2, RPS4X, KRT78, SYNM, RPS29, SLX9, CALML5, RPL26, CHMP2A, MACROH2A1, GPHN, H1-10, KIF2A, CHTOP, RBMX, YWHAE, PRSS1, GNL3, POM121, MAP2, NUTM2F, LEMD2, VIM, LYZ, PRCC, DDX56, ELAVL2, SRRM1
